Source: Rummagene, which extracts columns of genes from supplementary tables. Genes are given as human symbols even where the study used another organism, and not in the table's order.

Genes (10): WNT2 F7 LRP5 FLVCR1 CTSC PC KRAS PRB1 NR3C2 PRAME
Column: sensors-14-00052.nxml--Acronym
Caption: future work ideas. Abbreviations used in the remainder of this paper are listed in **Table 1**  Acronym tableANNAPSFAICICAIIRRIRPMDRMAPEMLROESOPSPCPCAPLSPMFSPCASNR

Paper: PMC3926546
